Gene lists read by software from the paper's tables and supplementary files (Rummagene). Names were converted to human gene symbols, whatever the organism studied; row order is not kept.

Genes (14): KCNK1, KCNK10, KCNK12, KCNK13, KCNK15, KCNK16, KCNK17, KCNK18, KCNK2, KCNK3, KCNK4, KCNK5, KCNK6, KCNK9
Column: cells-10-02914.nxml--Functional_Name
Caption: and tertiary structure have already been confirmed by X-ray structural analysis for several K2P-channels (**Table 1**)  Nomenclature of K2P-channelsKCNK1KCNK2KCNK3KCNK4KCNK5KCNK6KCNK7The name kcnk8 was initially given to a murine K2P gene which was later identified as an ortholog of the human KCNK7 gene and therefore renamed to kcnk7KCNK9KCNK10KCNK11 was withdrawn due to nomenclature duplications with KCNK15KCNK12KCNK13KCNK14 was withdrawn due to nomenclature duplications with KCNK15KCNK15KCNK16KCNK17KCNK18

Paper: PMC8616229
